Paper: PMC10576246
Gene lists read by software from the paper's tables and supplementary files (Rummagene). Names were converted to human gene symbols, whatever the organism studied; row order is not kept.

Column: fcad255_supplementary_data.docx-0-Gene
Caption: using the Infinium Global Screening Array-24 v3.0 Beadchip from Illumina (San Diego, CA, USA) (see**Supplementary Table 1**)  Click here for additional data file
Genes (22): RELN, FOXO3, SOX11, CDH13, CHSY1, SPON1, EVI5, HLA-DPB1, AHI1, CENPC, HDAC9, LRRC41, MAPK1, NECTIN2, IRX1, NUBPL, KCNIP1, SVIL, RAB38, LRP2, BATF, IGF2R
